Paper: PMC9635208
Gene lists read by software from the paper's tables and supplementary files (Rummagene). Names were converted to human gene symbols, whatever the organism studied; row order is not kept.

Column: 12885_2022_10175_MOESM2_ESM.xlsx-Sheet1-Table_S2_Details_of_21_P-DECRGs_generated_from_the_results_of_Wilcoxon_rank_sum_test_and_univariable_Cox_analysis_in_this_study
Caption: the data analysis in the present study is shown in Fig. 1. Among the 50**2**  Additional file 2: Table S2. Details of 21 P-DECRGs generated from the results of Wilcoxon rank sum test and univariable Cox analysis in this study
Genes (20): ABCB6, AOC1, AOC3, AQP1, ATP7B, CDK1, CDKN2A, CP, FDX1, FOXO1, GPC1, GSK3B, JUN, MAP1LC3A, MT1A, P2RX4, PARK7, S100A5, SOD3, SORD

Column: 12885_2022_Article_10175.nxml--Gene
Caption: primer sequences of the selected target genes and internal controls are listed in Table **2**  Primer sequences of genes used in this studyFDX1P2RX4CDK1MAP1LC3AGAPDH
Genes (5): CDK1, FDX1, GAPDH, MAP1LC3A, P2RX4
